Paper: PMC12611787 (part 11 of 14)
Source: Rummagene, which extracts columns of genes from supplementary tables. Genes are given as human symbols even where the study used another organism, and not in the table's order.

Column: 41587_2024_2512_MOESM6_ESM.xlsx-A4_drug_rest-external_gene_name
Genes (2494): A1BG, A2ML1, ABCA10, ABHD15, ABHD16B, ABHD17A, ABHD17B, ABHD17C, ABHD18, ACP7, ACR, ACRBP, ACTN2, ACTR1A, ACTRT2, ADAMDEC1, ADAMTS1, ADAMTS10, ADAMTS12, ADAMTS14, ADAMTS16, ADAMTS17, ADAMTS18, ADAMTS19, ADAMTS2, ADAMTS20, ADAMTS3, ADAMTS4, ADAMTS6, ADAMTS8, ADAMTSL1, ADAMTSL2, ADAMTSL3, ADAMTSL5, ADARB1, ADARB2, ADAT1, ADAT2, ADCK1, ADM, ADM2, ADPRHL1, ADRM1, AEN, AFF1, AFM, AGBL1, AGBL2, AGBL3, AGBL4, AGBL5, AGGF1, AGO2, AGR2, AGR3, AGRP, AGTPBP1, AIFM2, AIFM3, AIP, AIPL1, AKAP1, AKAP10, AKAP12, AKAP3, AKAP4, AKAP8, AKAP8L, AKAP9, AKR1B15, AKR1C1, AKR1C8, AKR7A2, AKR7A3, AKT1S1, ALB, ALKAL1, ALKAL2, ALKBH1, ALKBH4, ALKBH5, ALKBH6, ALKBH7, ALPK1, ALPK2, ALPK3, ALS2, AMBN, AMELY, AMH, AMN1, AMOTL1, AMTN, AMZ1, AMZ2, ANGEL1, ANGEL2, ANGPT4, ANGPTL5, ANGPTL6, ANGPTL7, ANGPTL8, ANKRD60, ANKRD9, ANOS1, ANXA11, AOPEP, APEX2, APLN, APOA2, APOA5, APOBEC3A, APOBEC3G, APOC1, APOC2, APOC3, APOC4, APOE, APOF, APOL1, APOL2, APOM, APOO, APTX, ARB2A, ARHGEF10, ARHGEF6, ARHGEF7, ARL10, ARL6IP5, ARMCX5, ARNT2, ARSD, ARSH, ART5, ARTN, ASCC2, ASH2L, ASIP, ASPHD1, ASPHD2, ASTL, ATAD1, ATAD3A, ATL2, ATL3, ATP23, ATXN3, ATXN7L1, ATXN7L2, AVP, AZIN1, AZU1, BAIAP2L1, BAK1, BAX, BCCIP, BCDIN3D, BCL2L13, BCL2L15, BCL2L2-PABPN1, BCL7A, BCS1L, BICD1, BIK, BIN1, BIN3, BKGD, BLMH, BMP15, BMP4, BMP5, BMP6, BMP7, BMP8A, BMP8B, BMPER, BNIPL, BOLA1, BOLA3, BPIFA1, BPIFA2, BPIFA3, BPIFB1, BPIFB2, BPIFB3, BPIFB4, BPIFB6, BPIFC, BRD7, BRINP3, BTNL8, BUB1, BUB1B, C15orf61, C16orf89, C17orf67, C18orf54, C1QB, C1QC, C1QL1, C1QL2, C1QL3, C1QL4, C1QTNF1, C1QTNF12, C1QTNF3, C1QTNF4, C1QTNF5, C1QTNF6, C1QTNF7, C1QTNF8, C1QTNF9, C1QTNF9B, C1RL, C1orf56, C2, C21orf91, C2CD2, C2orf66, C2orf69, C5orf46, C6, C6orf15, C6orf58, C7, C8A, C8B, C9, CACFD1, CALM2, CALM3, CAMK1, CAMK2N2, CAPN11, CAPN12, CAPN13, CAPN14, CAPN15, CAPN2, CAPN6, CAPN8, CAPN9, CAPRIN1, CAPRIN2, CAPZA1, CAPZA2, CARD14, CARD16, CARD18, CARD8, CASP10, CASP12, CASP14, CASP2, CASP4, CASP5, CASP6, CASP9, CASQ2, CAVIN3, CBLIF, CBLN1, CBLN2, CBLN3, CBLN4, CCAR1, CCBE1, CCDC134, CCDC3, CCDC50, CCDC70, CCER2, CCK, CCL1, CCL13, CCL14, CCL16, CCL17, CCL18, CCL19, CCL20, CCL21, CCL22, CCL23, CCL24, CCL25, CCL26, CCL27, CCL3L1, CCL4, CCL4L2, CCN1, CCN3, CCN4, CCN5, CCN6, CCNG1, CCNG2, CCNH, CCNJ, CCNK, CCNL2, CCNQ, CCT7, CCT8, CD5L, CD99, CDC14A, CDC14B, CDC14C, CDC25A, CDC37L1, CDC42BPA, CDC42BPG, CDC7, CDC73, CDCP2, CDK10, CDK11A, CDK11B, CDK12, CDK14, CDK17, CDK18, CDK20, CDK3, CDKAL1, CDKL1, CDKL3, CDKL4, CDKN1B, CDKN1C, CDKN2B, CDKN2C, CDKN2D, CDKN3, CDNF, CEACAM16, CEBPB, CECR2, CELA2B, CELA3A, CELA3B, CEMIP, CEP41, CER1, CERT1, CES4A, CETN1, CETN2, CETN3, CETP, CFHR1, CFHR2, CFHR3, CFHR4, CFHR5, CFI, CFLAR, CFP, CGA, CGAS, CGB2, CGB3, CGB5, CGB7, CGB8, CGREF1, CHAD, CHADL, CHGB, CHI3L2, CHRD, CHRDL2, CHST5, CIITA, CILP, CILP2, CINP, CISD1, CKAP5, CKLF, CKS2, CLASP1, CLCF1, CLCNKA, CLEC10A, CLEC11A, CLEC18B, CLEC3A, CLEC3B, CLEC4C, CLNS1A, CLP1, CLPSL2, CLUL1, CMTR1, CMTR2, CMYA5, CNIH1, CNIH2, CNKSR3, CNMD, CNNM1, CNOT6L, CNOT7, CNOT8, CNPY4, CNTD1, CNTF, COCH, COL10A1, COL11A2, COL15A1, COL17A1, COL19A1, COL20A1, COL21A1, COL22A1, COL24A1, COL25A1, COL27A1, COL28A1, COL4A1, COL4A2, COL4A3, COL4A4, COL4A5, COL4A6, COL8A1, COL8A2, COL9A1, COL9A2, COL9A3, COLEC10, COLEC11, COLQ, COMMD3, COPA, CORT, COXFA4L3, CPA4, CPA5, CPA6, CPAMD8, CPAP, CPN1, CPN2, CPNE3, CPNE4, CPO, CPPED1, CPSF3, CPXM2, CR1L, CRACR2A, CRACR2B, CRADD, CREG2, CRHBP, CRIPT, CRISP1, CRISP2, CRISP3, CRISPLD1, CRISPLD2, CRKL, CRTAC1, CRYGA, CRYGB, CRYGC, CRYGD, CSE1L, CSF3, CSH1, CSH2, CSHL1, CSN1S1, CSN2, CSN3, CSNK1A1L, CSNK1E, CST1, CST11, CST2, CST3, CST4, CST5, CST6, CST7, CST9, CST9L, CSTA, CSTB, CSTL1, CTDP1, CTDSP2, CTDSPL, CTDSPL2, CTF1, CTHRC1, CTNND2, CTRB1, CTRC, CTRL, CTSO, CTSW, CTU1, CUEDC1, CWC27, CXCL1, CXCL11, CXCL13, CXCL14, CXCL17, CXCL5, CXCL6, CXCL8, CYP27C1, CYP2A13, CYP2A7, CYP4A22, CYP4F11, CYP4F12, CYP4Z1, CYTL1, DAND5, DBF4, DBR1, DCAKD, DCD, DCLK2, DCLRE1B, DCLRE1C, DCP1A, DCP1B, DCP2, DCTN1, DCX, DDI1, DDI2, DDIT4, DDX1, DDX3X, DDX5, DEAF1, DEFA1, DEFA1B, DEFA3, DEFA4, DEFA5, DEFA6, DEFB1, DEFB103A, DEFB103B, DEFB104B, DEFB105B, DEFB106B, DEFB107B, DEFB113, DEFB114, DEFB130B, DEFB136, DEFB4A, DES, DESI1, DESI2, DFFB, DGCR6, DGCR6L, DHH, DHRS12, DIAPH2, DICER1, DIMT1, DIPK2A, DIPK2B, DIS3, DIS3L, DKK2, DKK4, DKKL1, DLG2, DMBT1, DMKN, DMP1, DNAH11, DNAH2, DNAH5, DNAH7, DNAH9, DNAI1, DNAJA3, DNAJB11, DNAJB9, DNAJC10, DNAJC30, DNAJC6, DNASE1, DNASE1L2, DNASE1L3, DNASE2B, DNM1, DNM3, DOCK11, DOHH, DOK1, DOK2, DPH1, DPH6, DPP3, DPP8, DPT, DPY19L1, DPY19L2, DPY19L3, DRAXIN, DRG2, DROSHA, DSPP, DST, DTD2, DUS1L, DUS2, DUS3L, DUS4L, DUSP1, DUSP10, DUSP11, DUSP12, DUSP14, DUSP15, DUSP16, DUSP18, DUSP19, DUSP2, DUSP21, DUSP22, DUSP26, DUSP28, DUSP29, DUSP3, DUSP4, DUSP5, DUSP7, DUSP8, DUSP9, DXO, DYNC1H1, DYNC1LI1, DYRK3, DYRK4, DZANK1, E2F1, EBI3, ECM2, ECRG4, EDDM3A, EDDM3B, EDIL3, EDN2, EDN3, EEF1AKMT1, EEF1AKMT3, EEPD1, EFEMP2, EFTUD2, EGFL6, EGFL8, EGFLAM, EIF2AK1, EIF2AK2, EIF4A1, EIF4EBP2, EIF4ENIF1, EIF4H, ELAC1, ELAC2, ELAVL1, ELP1, EMC10, EME1, EME2, EMILIN3, ENAM, ENDOD1, ENDOG, ENDOU, ENDOV, ENHO, EPB41, EPN3, EPPIN-WFDC6, EPS8L3, EPYC, ERAL1, ERCC5, ERFE, ERG, ERI2, ERI3, ESM1, ESPL1, EVI5L, EXD2, EXO1, EXO5, EXOG, EXOSC10, EYA2, EYA3, EYA4, EYS, F13B, FAAH2, FAAP20, FADS6, FAM131A, FAM180A, FAM20A, FAM20C, FAM24A, FAM3A, FAM3B, FAM3C, FAM3D, FAN1, FANCD2, FANCI, FASTK, FASTKD1, FASTKD2, FASTKD3, FASTKD4, FASTKD5, FAU, FBL, FBLN1, FBLN5, FBLN7, FBN3, FCGBP, FCGR2C, FCMR, FCN2, FCN3, FCRLA, FCRLB, FDCSP, FEN1, FETUB, FGF12, FGF13, FGF19, FGF20, FGF21, FGF23, FGF3, FGF5, FGF6, FGF7, FGF9, FGFBP2, FGFBP3, FGGY, FGL1, FIBIN, FIGN, FIGNL1, FJX1, FKBP11, FKBP15, FKBP1C, FKBP2, FKBP3, FKBP6, FKBP8, FKBPL, FLG, FNDC1, FNDC7, FNTB, FOLR3, FREM1, FREM3, FREY1, FRZB, FSD1L, FSD2, FSHB, FSTL3, FSTL4, FSTL5, FTO, FTSJ1, FUOM, FXYD1, FXYD3, FXYD4, FXYD5, FXYD6, FXYD7, G3BP1, GAB1, GAL, GALP, GAS6, GASK1A, GAST, GATD1, GCG, GDAP1, GDF1, GDF10, GDF11, GDF2, GDF5, GDF6, GDF7, GDF9, GDPGP1, GEN1, GFM1, GFM2, GGTLC1, GGTLC2, GGTLC3, GH1, GH2, GHRH, GID8, GIMAP4, GIP, GIT2, GKAP1, GKN1, GKN2, GLIPR1L1, GLYATL3, GNAT2, GNB3, GNLY, GNRH1, GNRH2, GPCPD1, GPHA2, GPHB5, GPKOW, GPR15LG, GREM2, GRIP1, GRK5, GRK6, GRK7, GRP, GSTA1, GSTA2, GSTA3, GSTA4, GSTM5, GSTP1, GSTT2B, GTF2F1, GTF2F2, GTPBP1, GTPBP4, GUCA2A, GUCA2B, GUF1, GYPB, GYPE, GZMB, GZMK, GZMM, H3-3A, H3-3B, H3C1, H3C10, H3C11, H3C12, H3C13, H3C14, H3C15, H3C2, H3C4, H3C6, H4C1, H4C11, H4C12, H4C13, H4C14, H4C15, H4C16, H4C2, H4C3, H4C4, H4C5, H4C6, H4C8, H4C9, HABP2, HABP4, HAPLN1, HAPLN2, HAPLN3, HAPLN4, HARBI1, HDGF, HEBP1, HECTD4, HELB, HELZ2, HEMK2, HENMT1, HERPUD1, HGFAC, HHAT, HHATL, HHIPL1, HHIPL2, HHLA1, HIGD1A, HIGD2A, HINT2, HINT3, HLA-G, HMCES, HMGB2, HMSD, HNRNPA1, HNRNPUL1, HNRNPUL2, HPR, HRC, HRNR, HSD11B1L, HSF1, HSPA1A, HSPA1B, HSPA9, HSPB3, HSPH1, HTATIP2, HTN1, HTN3, HTRA1, HTRA3, HTRA4, HUNK, HUS1, HYPK, IBA57, IBSP, IFIT1, IFIT1B, IFITM1, IFNA1, IFNA10, IFNA14, IFNA17, IFNA2, IFNA21, IFNA5, IFNA6, IFNA7, IFNA8, IFNE, IFNK, IFNL1, IFNL2, IFNL3, IFNW1, IFT122, IGFALS, IGFBP1, IGFBP2, IGFBP4, IGFBP5, IGFBP6, IGFBPL1, IGFL1, IGFL3, IGIP, IK, IL11, IL12A, IL16, IL17B, IL17C, IL18BP, IL19, IL1RN, IL20, IL21, IL22RA2, IL24, IL25, IL26, IL27, IL31, IL32, IL34, IL36A, IL36B, IL36G, IL36RN, IL37, IL38, IL40, IL7, ILK, ILKAP, IMMP1L, IMPACT, IMPG1, INHA, INHBB, INHBC, INS-IGF2, INSL3, INSL4, INSL5, INSL6, INTS11, IPO11, IPO13, IPO4, IPO5, IPO7, IPO8, IPO9, IQUB, IRAG2, IRAK1BP1, IRAK2, IRF2BP1, IRF2BP2, IRS2, ISG15, ISM1, ISM2, ITFG2, ITGBL1, ITIH1, ITIH3, ITIH4, ITIH6, ITLN2, IZUMO4, JCHAIN, JOSD1, KATNA1, KATNAL1, KATNAL2, KAZALD1, KCNH1, KCNIP1, KCNIP2, KCNIP4, KCP, KDM4D, KDM4E, KERA, KIAA1191, KIF12, KIF1B, KIF20B, KIF23, KIF27, KIF2A, KIF4A, KIF6, KIF9, KIFC1, KIFC2, KIR2DL1, KIR2DL4, KIR3DL2, KIR3DL3, KISS1, KLF4, KLF5, KLK10, KLK11, KLK12, KLK13, KLK14, KLK15, KLK2, KLK3, KLK4, KLK5, KLK8, KLK9, KNDC1, KPNA2, KPNB1, KRT6A, KRTDAP, KSR2, KY, L3HYPDH, LACTB2, LAD1, LAIR2, LAMB4, LAPTM4A, LCN1, LCN10, LCN12, LCN6, LCN8, LEAP2, LECT2, LEFTY1, LEFTY2, LENG9, LETMD1, LGALS12, LGALS4, LGALS7, LGALS7B, LGI1, LGI3, LGI4, LHB, LIG4, LILRA2, LILRA4, LILRA6, LIPJ, LLGL2, LMAN1, LMCD1, LMLN, LOC102724197, LONP1, LONP2, LOXL1, LOXL3, LPA, LRBA, LRCH1, LRCH3, LRCH4, LRG1, LRGUK, LRRC17, LRRC26, LRRC55, LRRC59, LRRC63, LRRC8D, LRRC8E, LRRK1, LTBP2, LUZP2, LXN, LY86, LYG2, LYPD6, LYZL1, LYZL2, MAGEA1, MAGEA3, MAGEC1, MAGEC2, MAMDC2, MANF, MAP3K14, MAP3K20, MAP3K21, MAP7D3, MAPK4, MAPK6, MAPK8IP2, MAPK8IP3, MAPKAPK5, MAPKBP1, MAS1L, MAST2, MAST3, MAST4, MATN1, MATN2, MATN3, MATN4, MBLAC1, MBLAC2, MCFD2, MCM3AP, MCM8, MCM9, MCTS1, MDK, MDP1, MED20, MEGF6, MEIOB, MEPCE, MEPE, MEST, METAP1D, METRN, METRNL, METTL1, METTL14, METTL15, METTL16, METTL17, METTL18, METTL21A, METTL21C, METTL22, METTL23, METTL24, METTL25, METTL4, METTL5, MFAP1, MFAP2, MFHAS1, MGME1, MGP, MIA, MICU1, MICU3, MIDN, MINDY1, MINDY2, MIPEP, MISO1, MITF, MKLN1, MLANA, MLF1, MLH1, MLH3, MLN, MLX, MMP23B, MMRN2, MOB1B, MOB3B, MOB3C, MOK, MORC1, MORC2, MORC3, MORC4, MOS, MOV10, MPG, MPP2, MPP3, MPPED1, MPPED2, MRM1, MRM3, MRPL44, MRPL58, MRPS30, MRS2, MSMB, MSMP, MST1, MTMR10, MTMR11, MTMR12, MTPAP, MUC20, MUC5B, MUC6, MUC7, MUCL1, MUS81, MUTYH, MX1, MYB, MYBPC3, MYCBP, MYDGF, MYL3, MYO3A, MYO3B, MYOC, MZB1, N4BP2, NAA11, NACA, NACAD, NAIP, NAPSA, NASP, NAXE, NBL1, NCCRP1, NCF2, NCK2, NCOA3, NDFIP1, NDNF, NDOR1, NDRG2, NDUFAF6, NEB, NEDD9, NEFL, NEIL2, NEIL3, NEK1, NEK10, NEK3, NEK4, NEK5, NEK6, NEK7, NEK8, NEK9, NELL2, NENF, NEURL3, NFAT5, NFATC1, NFATC2, NFATC3, NFATC4, NFKBIB, NGLY1, NGRN, NHERF1, NHERF2, NHERF4, NHLRC3, NIF3L1, NIM1K, NIPA2, NLK, NLN, NLRC5, NLRP3, NMB, NME8, NME9, NMS, NMU, NOAZFP, NOC3L, NOG, NOL9, NOTCH2NLA, NOTUM, NOX5, NOXRED1, NPAS1, NPAS2, NPAS3, NPB, NPBWR2, NPEPL1, NPFF, NPHP1, NPHS2, NPLOC4, NPM1, NPNT, NPPC, NPS, NPVF, NPW, NR0B2, NR1D1, NR1D2, NR2C1, NR2E1, NR2E3, NR2F1, NR2F6, NR4A1, NR4A2, NR4A3, NR5A2, NR6A1, NRG3, NRK, NRTN, NTHL1, NTN5, NTS, NUBP2, NUBPL, NUCB2, NUCKS1, NUDC, NUGGC, NVL, NXF1, NXN, NXNL2, NXPE1, NXPE3, NXPE4, NXPH1, NXPH2, NXPH3, NYX, OBP2A, OBP2B, OBSCN, OC90, OCLN, ODAD2, ODAM, ODAPH, OGA, OGFR, OGG1, OIT3, OLFM3, OLFM4, OLFML1, OMD, OOSP2, OPA1, OPHN1, OPN1MW, OPN1MW2, OPRPN, OPTC, OR10AC1, OR10D3, OR10H1, OR10J1, OR10J4, OR10J5, OR10S1, OR10T2, OR11G2, OR11H7, OR13C8, OR13F1, OR13G1, OR14L1, OR1D2, OR1D4, OR2A1, OR2AK2, OR2B8, OR2L13, OR2T2, OR2T27, OR2T3, OR2T4, OR2T5, OR2V1, OR4C46, OR4F16, OR4F29, OR4F5, OR4F6, OR4K3, OR4M2, OR4N4, OR4N5, OR4Q2, OR51B5, OR51C1, OR51D1, OR51I2, OR51M1, OR52E1, OR52K1, OR52L1, OR52P1, OR56A3, OR56A4, OR56B2, OR5AC2, OR5D14, OR5D18, OR5D3, OR5K4, OR5W2, OR6A2, OR6C6, OR6C70, OR6C75, OR6C76, OR6K2, OR6M1, OR6N1, OR6N2, OR6P1, OR7A17, OR8A1, OR8B2, OR8B8, OR8J2, OR9Q1, OR9Q2, ORM2, OSBPL5, OSER1, OSGEP, OSGEPL1, OSM, OSR1, OSTN, OTOF, OTOG, OTOL1, OTOR, OTOS, OVCH1, OVCH2, OVGP1, OXNAD1, OXSR1, PALD1, PALMD, PAMR1, PAN3, PAPLN, PAPOLB, PAPOLG, PAPPA, PAPPA2, PARL, PARN, PARP10, PARP12, PARP15, PARP16, PARP4, PARP6, PARP8, PARP9, PATE1, PATE2, PATE3, PATE4, PAX8, PBK, PBLD, PCED1B, PCF11, PCMTD1, PCMTD2, PCNT, PCOLCE, PCOLCE2, PCSK1, PCSK1N, PDAP1, PDCD2, PDCD2L, PDCL, PDE11A, PDGFRL, PDIA2, PDIA5, PDIA6, PDIK1L, PDILT, PDPK1, PDPR, PDYN, PDZD11, PDZD2, PDZK1, PEAK1, PEBP1, PEBP4, PELI3, PENK, PEPD, PER1, PER2, PER3, PEX7, PF4, PF4V1, PFN4, PGA3, PGA5, PGBD1, PGC, PGGHG, PGLYRP1, PGLYRP4, PGPEP1, PGPEP1L, PHACTR3, PHLPP1, PHLPP2, PI15, PI3, PIDD1, PIF1, PIN4, PINLYP, PIP, PIR, PITRM1, PKDCC, PKIB, PKIG, PKN3, PKP1, PLAAT5, PLAC1, PLEC, PLEK, PLGLB1, PLGLB2, PLS1, PLS3, PLSCR2, PLSCR3, PM20D1, PM20D2, PMCH, PMPCA, PMPCB, PMS1, PMS2, PNCK, PNKD, PNKP, PNN, PNOC, PODN, PODNL1, POLH, POLI, POLL, POLM, POLN, POLQ, POLRMT, POMP, POP1, POP4, POP5, POTEI, PPEF1, PPEF2, PPFIA1, PPFIA3, PPIAL4C, PPIAL4D, PPIAL4G, PPIE, PPIL1, PPIL3, PPIL4, PPIL6, PPM1A, PPM1B, PPM1E, PPM1F, PPM1G, PPM1H, PPM1J, PPM1K, PPM1M, PPM1N, PPP1CB, PPP1R11, PPP1R12A, PPP1R12B, PPP1R13B, PPP1R13L, PPP1R14A, PPP1R14B, PPP1R14D, PPP1R15A, PPP1R15B, PPP1R1A, PPP1R1B, PPP1R2, PPP1R3B, PPP1R3C, PPP1R7, PPP1R8, PPP1R9A, PPP2R1B, PPP2R2B, PPP2R2C, PPP2R2D, PPP2R3A, PPP2R3B, PPP2R5A, PPP2R5B, PPP2R5D, PPP2R5E, PPP3CB, PPP3CC, PPP4C, PPP4R1, PPP4R2, PPP4R3A, PPP6C, PPP6R3, PPTC7, PPWD1, PPY, PRADC1, PRAG1, PRAME, PRAP1, PRB2, PRB3, PRB4, PRC1, PREPL, PRG3, PRH1, PRH2, PRICKLE3, PRICKLE4, PRIMPOL, PRKACG, PRKRA, PRL, PRLH, PROCA1, PROK1, PROK2, PRR27, PRR29, PRR4, PRSS12, PRSS16, PRSS2, PRSS22, PRSS27, PRSS33, PRSS36, PRSS37, PRSS38, PRSS48, PRSS50, PRSS53, PRSS54, PRSS56, PRSS57, PRSS58, PRTFDC1, PSAPL1, PSG1, PSG2, PSKH1, PSKH2, PSMC1, PSMC2, PSMD3, PSME3, PSMF1, PSMG3, PSORS1C2, PSPN, PSTK, PTAR1, PTH2, PTMS, PTP4A1, PTP4A2, PTP4A3, PTPA, PTPDC1, PTPMT1, PTPN12, PTPN13, PTPN14, PTPN18, PTPN20, PTPN21, PTPN23, PTPN3, PTPN9, PTRH1, PTRH2, PTRHD1, PTX3, PTX4, PUDP, PUS1, PUS10, PUS3, PUS7, PUS7L, PUSL1, PXDNL, PXN, PXYLP1, PYDC1, PYROXD2, PYY, PZP, QPCTL, QRFP, QTRT1, QTRT2, R3HDML, RAB32, RABGAP1, RAD1, RAD17, RAD21, RAD50, RAD51AP1, RAD51D, RAD9A, RAD9B, RANBP1, RANBP10, RANBP17, RARRES2, RASA1, RASGRP3, RASSF1, RASSF2, RASSF5, RB1, RBBP8, RBBP9, RBM10, RBM44, RBM5, RBM6, RBMX, RBP4, REEP1, REEP3, REEP4, REEP6, REG1B, REG3A, REG3G, REG4, REL, RELB, RELN, RESP18, RETN, RETNLB, REV1, REXO1, REXO2, REXO4, REXO5, RFC1, RFPL1, RFPL2, RFPL3, RFPL4A, RGS12, RGS2, RGS4, RHCE, RHOT2, RIPK3, RLN1, RLN2, RLN3, RNASE10, RNASE11, RNASE12, RNASE13, RNASE2, RNASE3, RNASE6, RNASE7, RNASE8, RNASE9, RNASEH1, RNASEH2A, RNASEK, RNASEL, RNASET2, RNF225, RNGTT, RNH1, RNLS, RNMT, RNPEPL1, ROPN1L, RP1, RPAP2, RPGR, RPP21, RPP30, RPP38, RPP40, RPS27, RPS6KB2, RPS6KC1, RPS6KL1, RPTN, RRBP1, RRP8, RS1, RSAD1, RSKR, RSPH1, RSPO1, RSPO3, RSPO4, RTBDN, RTCA, RTF2, RTN3, RTN4IP1, RWDD1, RWDD2A, RWDD2B, RWDD4, RYBP, S100A12, S100A16, S100A7, SAA1, SAA2, SAA4, SACS, SAMD1, SAMHD1, SAMTOR, SARAF, SARM1, SAV1, SBF1, SBK1, SBK2, SBK3, SBSN, SBSPON, SCD5, SCG2, SCG3, SCG5, SCGB1C1, SCGB1C2, SCGB1D1, SCGB1D2, SCGB1D4, SCGB2A1, SCGB2A2, SCGB3A1, SCGB3A2, SCGN, SCLT1, SCNM1, SCRG1, SCRN1, SCRN2, SCRN3, SCT, SCYL3, SDCBP, SDHAF4, SDR42E2, SEC16B, SELENOP, SELENOS, SEMA3B, SEMA3D, SEMA3E, SEMA3F, SEMA3G, SEMG1, SEMG2, SEPTIN10, SEPTIN11, SEPTIN3, SEPTIN4, SEPTIN8, SERHL2, SERPINA10, SERPINA11, SERPINA12, SERPINA2, SERPINA4, SERPINA9, SERPINB1, SERPINB10, SERPINB11, SERPINB12, SERPINB13, SERPINB7, SERPINB8, SERPINB9, SERPINE3, SERPINI2, SETX, SF3A1, SFN, SFRP2, SFRP5, SFTA2, SFTPA2, SFTPB, SFTPC, SH2D1A, SH2D1B, SHC1, SHISA2, SIK1, SIM1, SIM2, SLA, SLC22A10, SLC22A24, SLC22A31, SLC25A10, SLC2A11, SLC35F6, SLC47A2, SLC68A1, SLC71A2, SLC7A6OS, SLC9C2, SLPI, SLURP1, SLX1A, SMC3, SMCHD1, SMG1, SMOC1, SMOC2, SMR3A, SMR3B, SMUG1, SNCG, SNED1, SNRK, SNRNP25, SNUPN, SNX25, SOD2, SOFU1, SP1, SPACA3, SPACA5, SPACA5B, SPACA7, SPAG11A, SPAG11B, SPAG6, SPARCL1, SPAST, SPATA20, SPATA6, SPEG, SPINK1, SPINK13, SPINK14, SPINK2, SPINK4, SPINK5, SPINK7, SPINK8, SPINK9, SPINT1, SPINT3, SPINT4, SPMIP8, SPOCK1, SPOCK3, SPON2, SPP2, SPRTN, SPRYD3, SPRYD4, SPRYD7, SPTB, SPX, SRGN, SSC4D, SSC5D, SSH2, SSH3, SSR4, SSRP1, SSU72, SSUH2, STAT5A, STAT6, STATH, STC1, STC2, STEAP2, STEAP3, STIM2, STK11IP, STK17A, STK31, STK32A, STK32B, STK32C, STK36, STK38, STK38L, STK39, STK40, STKLD1, STMN1, STMP1, STOML2, STRADA, STRADB, STRAP, STX5, STYX, STYXL1, SUFU, SUGCT, SULT1A2, SULT1A3, SUPT16H, SURF1, SYNJ2BP, SYT15, SYT16, SYT6, TAB1, TAC1, TAC3, TAC4, TACC1, TACC2, TACC3, TAF10, TAF15, TAF1L, TAFA1, TAFA3, TAFA4, TAFA5, TAMM41, TANK, TAPBP, TARBP1, TARS3, TAS2R19, TAS2R20, TAS2R30, TAS2R31, TAS2R42, TAS2R43, TAS2R46, TAS2R5, TAS2R50, TAS2R8, TAS2R9, TASP1, TATDN2, TATDN3, TBC1D2, TBC1D23, TBC1D32, TBCEL, TBCK, TBKBP1, TBXT, TCN1, TCOF1, TDP2, TDRD7, TENT2, TENT4A, TENT4B, TESK2, TEX13A, TEX14, TFB1M, TFB2M, TFF1, TFF3, TG, TGFBI, TGM1, TGM4, TGM5, TGM6, TGM7, TGS1, THBS4, THG1L, THOP1, THUMPD2, TIMELESS, TIMM50, TIMM8A, TIMP4, TINAG, TINAGL1, TIPARP, TIPE1, TLK1, TMC2, TMC3, TMC4, TMC5, TMC8, TMED1, TMED10, TMEM183A, TMEM38A, TMEM38B, TMPPE, TMSB4X, TMSB4Y, TMX1, TNFAIP2, TNFAIP6, TNFAIP8, TNFRSF6B, TNFSF13, TNNI3K, TNNT1, TNNT2, TNPO2, TNRC6C, TNS2, TNS3, TNS4, TOB1, TOB2, TOGARAM1, TOM1L2, TOMM40L, TOP3A, TOP3B, TOR1A, TP53BP2, TP53I3, TP53RK, TP63, TP73, TPD52L3, TPM1, TPP2, TPSB2, TPSD1, TPST1, TPX2, TRAFD1, TRAPPC12, TREML4, TREX1, TREX2, TRH, TRIAP1, TRIM14, TRIM16, TRIM29, TRIM4, TRIM49, TRIM49B, TRIM49C, TRIM49D2, TRIM51, TRIM64, TRIM75, TRIML2, TRMO, TRMT10A, TRMT10B, TRMT10C, TRMT11, TRMT13, TRMT1L, TRMT2A, TRMT2B, TRMT44, TRMT5, TRMT61A, TRMT9B, TRMU, TRNT1, TRO, TRPT1, TRRAP, TRUB1, TRUB2, TSEN2, TSEN34, TSFM, TSHB, TSKS, TSKU, TSN, TSPO2, TSSK2, TSSK3, TSSK4, TSSK6, TSTD2, TTBK1, TTBK2, TTC9B, TTL, TTLL1, TTLL11, TTLL2, TTLL3, TTLL4, TTLL5, TTLL6, TTLL7, TTLL9, TUBA3D, TUBA3E, TUBA4B, TUBAL3, TUBB8, TUBB8B, TUBG2, TUBGCP3, TUBGCP6, TUFT1, TULP1, TULP2, TULP3, TUSC2, TUT1, TUT4, TUT7, TWF2, TWNK, TWSG1, TXNDC16, TXNDC2, TXNDC5, TXNDC8, TXNDC9, TXNL1, TXNL4A, TYSND1, TYW1, TYW2, TYW3, TYW5, UBA52, UBALD1, UBALD2, UBAP2L, UBASH3A, UBASH3B, UBE2N, UBIAD1, UBL4A, UBL4B, UBLCP1, UBQLN3, UBQLNL, UBTD1, UBTD2, UBXN10, UBXN11, UCMA, UCN, UCN2, UCN3, UHMK1, ULK4, UPF1, UQCC3, UQCC6, USB1, USP17L1, USP17L2, USP17L3, USP17L5, UTP11, UTS2, UTS2B, VAPA, VAPB, VASH1, VAT1, VAT1L, VAV3, VEGFD, VGF, VIP, VIT, VMO1, VN1R2, VN1R3, VN1R5, VPREB1, VPS29, VRK1, VRK3, VSTM2A, VWA1, VWA2, VWA3A, VWA3B, VWA5A, VWA5B1, VWA7, VWA8, VWC2, VWC2L, VWCE, VWDE, WDR1, WFDC1, WFDC10A, WFDC10B, WFDC11, WFDC12, WFDC13, WFDC2, WFDC3, WFDC5, WFDC6, WFDC8, WFDC9, WFIKKN1, WFIKKN2, WHR1, WIF1, WNK2, WNK3, WNK4, WNT10A, WNT10B, WNT16, WNT2, WNT2B, WNT3, WNT8B, WNT9A, WNT9B, WRNIP1, XCL1, XCL2, XPNPEP1, XPNPEP3, XPO5, XPO6, XPO7, XPOT, XRCC5, XRN1, XRN2, XXYLT1, YAF2, YKT6, YPEL2, YWHAG, ZAR1, ZAR1L, ZC2HC1A, ZC2HC1B, ZC3H12B, ZC3H12C, ZC3H12D, ZDHHC1, ZDHHC12, ZDHHC14, ZDHHC15, ZDHHC16, ZDHHC17, ZDHHC18, ZDHHC19, ZDHHC2, ZDHHC20, ZDHHC21, ZDHHC22, ZDHHC24, ZDHHC4, ZDHHC6, ZDHHC7, ZDHHC8, ZDHHC9, ZER1, ZFAND2B, ZFAND4, ZG16, ZG16B, ZNF185, ZNF367, ZPBP, ZPBP2, ZRANB2, ZRANB3, ZYX

Column: 41587_2024_2512_MOESM6_ESM.xlsx-B2_signaling-ensembl_gene_id
Genes (1275): ABCC1, ABCC4, ABL1, ABL2, ACACA, ACACB, ACER1, ACER2, ACOX1, ACOX3, ACTG1, ACVR1, ACVR1B, ACVR1C, ACVR2A, ACVR2B, ADAM17, ADCY10, ADCY2, ADCY3, ADCY4, ADCY5, ADCY6, ADCY7, ADCY9, ADCYAP1R1, ADIPOQ, ADIPOR1, ADIPOR2, ADORA1, ADORA2A, ADORA2B, ADRA1A, ADRA1B, ADRA1D, ADRA2A, ADRA2B, ADRA2C, ADRB1, ADRB2, ADRB3, AFP, AGAP2, AGTR1, AKT1S1, AKT2, AKT3, ALDOA, AMHR2, ANGPT1, ANGPT2, ANGPT4, APBB1IP, APC, APC2, APH1A, APH1B, ARAF, ARAP3, AREG, ARF6, ASAH1, ASAH2, ATG12, ATP1A1, ATP1A2, ATP1A3, ATP1A4, ATP1B1, ATP1B2, ATP1B3, ATP1B4, ATP2A1, ATP2A2, ATP2A3, ATP2B1, ATP2B2, ATP2B3, ATP2B4, AVPR1A, AVPR1B, AXIN1, AXIN2, BAD, BAG4, BAMBI, BAX, BBC3, BCAR1, BCL2, BCL2A1, BCL2L1, BCL2L11, BDKRB1, BDKRB2, BDNF, BID, BIRC3, BIRC5, BLNK, BMP4, BMP5, BMP6, BMP8A, BMP8B, BMPR1B, BMPR2, BNIP3, BPNT2, BRAF, BRAP, BTC, CAB39, CAB39L, CACNA1A, CACNA1B, CACNA1C, CACNA1D, CACNA1E, CACNA1F, CACNA1G, CACNA1H, CACNA1I, CACNA1S, CACNA2D1, CACNA2D2, CACNA2D3, CACNA2D4, CACNB1, CACNB2, CACNB3, CACNB4, CACNG1, CACNG2, CACNG3, CACNG4, CACNG5, CACNG6, CACNG7, CACNG8, CACYBP, CALM1, CALM2, CALM3, CALML3, CALML5, CALML6, CAMK2B, CAMK2D, CAMK2G, CAMKK1, CAMKK2, CASP10, CASP3, CASP7, CASP8, CASP9, CBLB, CBLC, CCKAR, CCKBR, CCL13, CCL19, CCL2, CCL20, CCL21, CCL4, CCL4L2, CCL7, CCN2, CCNA1, CCNA2, CCNB2, CCNB3, CCND2, CCND3, CCNE2, CCNG2, CD14, CD19, CD38, CDC25B, CDC37, CDC42, CDH1, CDIPT, CDK4, CDK6, CDKN1B, CDS1, CDS2, CER1, CERS1, CFTR, CHAD, CHRD, CHRFAM7A, CHRM1, CHRM2, CHRM3, CHRM5, CHRNA7, CLCF1, CNGA1, CNGA2, CNGA3, CNGA4, CNGB1, CNGB3, CNR1, CNTF, CNTFR, COL11A1, COL11A2, COL1A1, COL1A2, COL24A1, COL27A1, COL2A1, COL3A1, COL4A1, COL4A2, COL4A3, COL4A4, COL4A5, COL4A6, COL5A1, COL5A2, COL5A3, COL6A1, COL6A2, COL6A3, COL6A5, COL6A6, COMP, CPT1A, CPT1B, CPT1C, CRB1, CRB2, CRK, CRKL, CRLF2, CSF1, CSF1R, CSF2, CSF2RB, CSF3R, CSH1, CSH2, CSNK1A1, CSNK1A1L, CSNK1D, CSNK1E, CSNK1G1, CSNK1G2, CSNK1G3, CSNK2A2, CTF1, CTNNA1, CTNNA2, CTNNA3, CTNND1, CTSD, CUL1, CUL2, CXCL1, CXCL10, CXCL12, CXCL2, CXCL3, CXCL5, CXCL8, CYBB, CYSLTR1, CYSLTR2, DAAM1, DAAM2, DCN, DDIT4, DEGS1, DEGS2, DGKA, DGKB, DGKD, DGKE, DGKG, DGKH, DGKI, DGKK, DGKZ, DHH, DKK1, DKK2, DKK4, DLG1, DLG2, DLG3, DLG4, DLL1, DLL3, DLL4, DNM1L, DOCK4, DRD1, DRD2, DRD5, DTX3, DTX4, DUSP1, DUSP10, DUSP16, DUSP2, DUSP3, DUSP4, DUSP5, DUSP6, DUSP7, DUSP8, DUSP9, DVL3, EDNRA, EDNRB, EEF2, EEF2K, EFNA1, EFNA2, EFNA3, EFNA4, EFNA5, EGF, EGFR, EGLN3, EIF4B, EIF4E, EIF4E1B, EIF4E2, EIF4EBP1, ELAVL1, ELOB, ELOC, ENO2, ENO3, EPHA2, EPO, EPOR, ERBB2, ERBB3, ERBB4, EREG, EXOC2, F2R, F2RL3, FADD, FARP2, FAS, FASLG, FASN, FBP1, FBP2, FBXO25, FBXO32, FBXW11, FCER1A, FCER1G, FFAR2, FGF1, FGF10, FGF11, FGF12, FGF13, FGF14, FGF16, FGF17, FGF18, FGF19, FGF20, FGF21, FGF22, FGF23, FGF3, FGF4, FGF5, FGF6, FGF7, FGF8, FGF9, FGFR1, FGFR2, FGFR3, FGFR4, FLNB, FLNC, FLT1, FLT4, FPR1, FRAT1, FRAT2, FRMD1, FRMD6, FSHB, FST, FXYD1, FXYD2, FYB1, FYN, FZD10, FZD3, FZD5, FZD7, FZD8, FZD9, G6PC1, G6PC2, G6PC3, GAB1, GAB2, GABARAP, GABARAPL1, GABARAPL2, GABBR1, GABBR2, GAPDH, GAS1, GDF5, GDF6, GDF7, GH1, GH2, GHR, GHRL, GHSR, GIPR, GLP1R, GNA11, GNA12, GNA13, GNA14, GNA15, GNAI1, GNAI2, GNAI3, GNAL, GNAO1, GNAQ, GNAS, GNB1, GNB2, GNB3, GNB4, GNB5, GNG10, GNG11, GNG12, GNG13, GNG2, GNG3, GNG4, GNG5, GNG7, GNG8, GNGT1, GNGT2, GPC4, GPR119, GRB2, GRIA1, GRIA2, GRIA3, GRIA4, GRIN1, GRIN2A, GRIN2B, GRIN2C, GRIN2D, GRIN3A, GRIN3B, GRM1, GRM5, GRPR, GSK3B, GUCY1A1, GUCY1A2, GUCY1B1, GYS1, GYS2, HBEGF, HCAR1, HCAR2, HCAR3, HCN2, HCN4, HGF, HHIP, HK1, HK2, HK3, HKDC1, HMGCR, HOMER1, HOMER2, HOMER3, HRAS, HRH1, HRH2, HSP90AA1, HSP90AB1, HSP90B1, HSPA1A, HSPA1B, HSPA1L, HSPA2, HSPA6, HSPA8, HSPB1, HTR1A, HTR1B, HTR1D, HTR1E, HTR1F, HTR2A, HTR2B, HTR2C, HTR4, HTR6, HTR7, IBSP, IFNA1, IFNA10, IFNA13, IFNA14, IFNA16, IFNA17, IFNA2, IFNA21, IFNA4, IFNA5, IFNA6, IFNA7, IFNA8, IFNAR1, IFNAR2, IFNB1, IFNE, IFNG, IFNGR1, IFNGR2, IFNK, IFNL1, IFNL2, IFNL3, IFNLR1, IFNW1, IGF1, IGF1R, IHH, IL10RA, IL10RB, IL11, IL11RA, IL12A, IL12B, IL12RB1, IL12RB2, IL13, IL13RA1, IL13RA2, IL15, IL15RA, IL19, IL1A, IL1R1, IL1R2, IL2, IL20, IL20RA, IL20RB, IL21, IL21R, IL22, IL22RA1, IL22RA2, IL23A, IL23R, IL24, IL26, IL2RA, IL2RB, IL2RG, IL3, IL3RA, IL4, IL4R, IL5RA, IL6R, IL6ST, IL7, IL7R, IL9, IL9R, IMPA1, IMPA2, INHBA, INHBB, INHBC, INHBE, INPP1, INPP4A, INPP4B, INPP5A, INPP5B, INPP5D, INPP5E, INPP5J, INPP5K, INPPL1, INSR, IP6K1, IP6K2, IP6K3, IPMK, IPPK, IRAG1, IRAK4, IRS1, IRS2, IRS4, ITGA1, ITGA10, ITGA11, ITGA2, ITGA2B, ITGA3, ITGA4, ITGA5, ITGA6, ITGA7, ITGA8, ITGA9, ITGAL, ITGAM, ITGAV, ITGB1, ITGB3, ITGB4, ITGB5, ITGB6, ITGB7, ITGB8, ITPK1, ITPKA, ITPKB, ITPKC, ITPR1, ITPR2, ITPR3, JAG1, JAG2, JAK1, JAK3, JMJD7-PLA2G4B, KCNJ8, KCNMA1, KCNMB1, KCNMB2, KCNMB3, KCNMB4, KCNU1, KDR, KITLG, KRIT1, KSR1, KSR2, LAMA1, LAMA2, LAMA3, LAMA4, LAMA5, LAMB1, LAMB2, LAMB3, LAMB4, LAMC1, LAMC2, LAMC3, LAMTOR3, LAT, LATS1, LATS2, LBP, LCK, LCP2, LDHA, LEFTY1, LEFTY2, LEP, LEPR, LFNG, LHCGR, LIFR, LIPE, LLGL1, LLGL2, LPAR1, LPAR2, LPAR3, LPAR4, LPAR6, LRP2, LRP5, LTA, LTB, LTB4R2, LTBP1, LTBR, LY96, LYN, MAGI1, MAGI2, MAGI3, MAP2K1, MAP2K2, MAP2K3, MAP2K4, MAP2K6, MAP2K7, MAP3K1, MAP3K11, MAP3K14, MAP3K2, MAP3K3, MAP3K4, MAP3K5, MAP3K6, MAP3K8, MAP4K1, MAP4K2, MAP4K3, MAP4K4, MAPK12, MAPK13, MAPK7, MAPK8IP2, MAPK8IP3, MAPKAPK2, MAPKAPK3, MAPKAPK5, MAPT, MC2R, MCL1, MET, MFNG, MKNK1, MKNK2, MLKL, MLST8, MLYCD, MMP3, MMP7, MMP9, MOB1A, MOB1B, MOS, MRAS, MS4A2, MTCP1, MTM1, MTMR1, MTMR14, MTMR2, MTMR3, MTMR4, MTMR6, MTMR7, MTMR8, MTOR, MYH7, MYL9, MYLK, MYLK2, MYLK3, MYLK4, NCK1, NCK2, NCSTN, NF1, NF2, NGF, NGFR, NKD1, NKD2, NLK, NOG, NOS2, NOS3, NOTCH4, NOX1, NOX3, NPPA, NPPB, NPR1, NPR2, NPY, NPY1R, NRAS, NRG2, NRG3, NRG4, NSMAF, NTF3, NTF4, NTRK2, NTSR1, NUMB, NUMBL, OCRL, OR10A6, OR10G2, OR10X1, OR11H12, OR11H2, OR13A1, OR1D5, OR2S2, OR4C13, OR4C45, OR4D2, OR4E1, OR51B2, OR51G1, OR52B2, OR52E5, OR5AL1, OR5M1, OR5M11, OR6J1, OR6Q1, OR8G5, OR9A4, ORAI1, ORAI2, ORAI3, OSM, OSMR, OXTR, P2RX1, P2RX2, P2RX3, P2RX4, P2RX5, P2RX6, P2RX7, P2RY1, PAK1, PAK3, PAK4, PAK5, PALS1, PARD3, PARD6A, PARD6B, PARD6G, PATJ, PCK1, PCK2, PDE1A, PDE1B, PDE1C, PDE2A, PDE3A, PDE3B, PDE4A, PDE4B, PDE4C, PDE4D, PDE5A, PDGFA, PDGFB, PDGFC, PDGFD, PDGFRA, PDGFRB, PDHA1, PDHA2, PDHB, PDK1, PDPK1, PFKFB1, PFKFB2, PFKFB3, PFKFB4, PFKL, PFKM, PFKP, PFN1, PFN2, PFN3, PFN4, PGAM5, PGF, PGK1, PHKA1, PHKA2, PHKB, PHKG1, PHKG2, PHLPP1, PHLPP2, PI4K2A, PI4K2B, PI4KA, PI4KB, PIK3AP1, PIK3C2A, PIK3C2B, PIK3C2G, PIK3C3, PIK3CA, PIK3CB, PIK3CD, PIK3CG, PIK3R1, PIK3R2, PIK3R3, PIK3R5, PIKFYVE, PIP4K2A, PIP4K2B, PIP4K2C, PIP4P1, PIP4P2, PIP5K1A, PIP5K1B, PIP5K1C, PKN2, PKN3, PLA1A, PLA2G12A, PLA2G12B, PLA2G2A, PLA2G2C, PLA2G2D, PLA2G2E, PLA2G2F, PLA2G3, PLA2G4A, PLA2G4C, PLA2G4D, PLA2G4E, PLA2G4F, PLA2G5, PLA2G6, PLAAT3, PLAU, PLCB1, PLCB2, PLCB3, PLCB4, PLCD1, PLCD3, PLCD4, PLCE1, PLCG1, PLCG2, PLCZ1, PLD1, PLD2, PLK1, PLK2, PLK3, PLK4, PLN, PORCN, PPIF, PPIP5K1, PPIP5K2, PPM1A, PPM1B, PPP1CA, PPP1CB, PPP1CC, PPP1R12A, PPP1R1B, PPP2CA, PPP2CB, PPP2R1A, PPP2R1B, PPP2R2A, PPP2R2B, PPP2R2C, PPP2R2D, PPP2R3A, PPP2R3B, PPP2R3C, PPP2R5A, PPP2R5C, PPP2R5D, PPP2R5E, PPP3CB, PPP3CC, PPP3R1, PPP3R2, PRICKLE1, PRICKLE2, PRKAB1, PRKAB2, PRKACA, PRKACB, PRKACG, PRKAG1, PRKAG2, PRKAG3, PRKCE, PRKCG, PRKD3, PRKG1, PRKG2, PRL, PRLR, PSEN1, PSEN2, PSENEN, PTAFR, PTCH2, PTCRA, PTGER1, PTGER2, PTGER3, PTGFR, PTGS2, PTK2, PTK2B, PTPN11, PTPN5, PTPN6, PTPN7, PTPRR, RAB10, RAB11B, RAB14, RAB23, RAB2A, RAB5A, RAB5B, RAB5C, RAB8A, RAC1, RAC2, RAC3, RALA, RALB, RALBP1, RALGDS, RAP1A, RAP1B, RAP1GAP, RAPGEF1, RAPGEF2, RAPGEF3, RAPGEF4, RAPGEF5, RAPGEF6, RASA1, RASA2, RASA3, RASA4, RASA4B, RASAL1, RASAL2, RASAL3, RASGRF1, RASGRF2, RASGRP1, RASGRP2, RASGRP3, RASGRP4, RASSF1, RASSF5, RASSF6, RFNG, RGL1, RGL2, RGS14, RGS2, RHEB, RHOA, RICTOR, RIN1, ROCK1, ROCK2, RPS6, RPS6KA1, RPS6KA2, RPS6KA6, RPS6KB1, RPS6KB2, RRAGA, RRAGB, RRAGC, RRAGD, RRAS, RRAS2, RYR1, RYR2, RYR3, S1PR1, S1PR2, S1PR3, S1PR4, S1PR5, SCD, SCD5, SCRIB, SELE, SFRP1, SFRP2, SGK2, SGK3, SGMS1, SGMS2, SGPL1, SGPP1, SGPP2, SH2D2A, SHC1, SHC2, SHC3, SHC4, SIPA1L1, SIPA1L2, SIPA1L3, SKAP1, SKP2, SLC25A31, SLC25A4, SLC25A5, SLC25A6, SLC2A1, SLC2A4, SLC8A1, SLC8A2, SLC8A3, SLC9A1, SMPD1, SMPD2, SMURF1, SMURF2, SOCS1, SOCS2, SOCS3, SOCS4, SOCS5, SOCS7, SOS1, SOS2, SOST, SPHK2, SPP1, SPRED1, SPRED2, SPRED3, SPRY1, SPRY2, SPRY4, SPTLC1, SPTLC2, SPTLC3, SSTR1, SSTR2, SSTR5, STAM, STAM2, STIM1, STIM2, STK11, STMN1, STRADA, STRADB, SUCNR1, SYNGAP1, SYNJ1, SYNJ2, TACR1, TACR2, TACR3, TAOK1, TAOK2, TAOK3, TBC1D1, TBK1, TBL1Y, TBXA2R, TCL1A, TCL1B, TEK, TF, TFRC, TGFA, TGFB2, TGFB3, TGFBR1, TGFBR2, THBS1, THBS2, THBS3, THBS4, THEM4, THPO, TIAM1, TICAM2, TIMP1, TLN1, TLN2, TNC, TNFRSF13C, TNFRSF1A, TNFRSF1B, TNFSF10, TNFSF13B, TNFSF14, TNN, TNNC1, TNNC2, TNNI3, TNR, TNXB, TPTEP2-CSNK1E, TRHR, TRPC6, TSC1, TSC2, TSHR, TSLP, TYK2, ULK1, ULK2, ULK3, VANGL1, VANGL2, VASP, VAV1, VAV2, VAV3, VCAM1, VDAC1, VDAC2, VDAC3, VEGFB, VEGFC, VEGFD, VHL, VIPR2, VTN, VWF, WIF1, WNT10A, WNT11, WNT16, WNT2B, WNT3, WNT5B, WNT6, WNT7A, WNT7B, WNT8A, WNT8B, WNT9A, WNT9B, XIAP, YWHAB, YWHAE, YWHAG, YWHAH, YWHAZ, ZAP70
